Paper: PMC5595094 (part 1 of 3)
Gene lists read by software from the paper's tables and supplementary files (Rummagene). Names were converted to human gene symbols, whatever the organism studied; row order is not kept.

Column: jcav08p2643s2.xlsx-List_1-Unnamed_1
Caption: Supplementary Table S5  Click here for additional data file
Genes (395): DSCAM, SMAD4, TRAK2, LYPLA1, ADAM12, POLR3A, CMTM6, CAMTA1, YWHAE, ELOVL1, UBE4A, BTBD10, DPH5, JCAD, OSBPL6, TBC1D13, CCSAP, ZNF626, NR2F6, TBL1Y, DPP6, CNPY2, PHTF1, MYBL1, CASP7, EFCC1, HEPHL1, POU2F2, BAZ2A, GCNT1, ZNRF2, CCDC148, PLEKHA5, YAF2, XAF1, ACSS3, ZKSCAN8, EPHB1, ARRDC4, CEBPG, GJA3, ENPP2, PTPN11, TAOK1, YPEL2, CDC14A, ATOSA, DPY19L3, STAP1, DUS4L, SLC29A1, PPP2CA, IPCEF1, KLHL18, GUCY1A2, SCN1A, VANGL1, STXBP5L, MTOR, ELMOD2, RYR2, GNAI2, LOC100996709, BCAT1, PEX2, SORL1, C5orf24, PUS10, OSGEPL1, TSC1, SART1, SYNPO2L, AGTR2, AP1S2, RUNX1T1, ZNF304, CEP57, REM2, AQP4, SGIP1, RGS9BP, SAMTOR, DEUP1, SOX6, GYS1, RAB19, C2orf66, DHX40, TMEM127, SMAD2, GTF2H5, HNRNPAB, PALM2AKAP2, CAVIN2, FAM91A1, IL22, GRAMD2B, CTTNBP2, GNAQ, ZNF654, AFAP1, LRCH1, AMBRA1, DKK2, YKT6, NUS1, TMX1, UAP1L1, GIGYF2, HDIP1, PREP, FA2H, NET1, RBMS3, SFXN1, TAF13, CCDC88C, TBC1D8, FOXP2, WDHD1, TIGAR, ADAM18, CLDN12, CACNA2D3, RAB23, STX16, ZNF773, AMER2, ENG, UBE2R2, METTL9, PHF20L1, CSNK1G2, RASSF8, ADGRG2, PDE7B, SLC30A4, KRT75, ZNF587B, SYT4, NFIA, ZHX3, KLF12, PIP5K1C, MDGA2, RYBP, PCDH7, SLC39A8, IL5RA, RANBP9, FBXO21, TTYH2, WDR72, NUP214, DNAJC21, FBN1, SHARPIN, MED1, PTPN21, MTMR10, DDX3Y, LRRTM2, EIF2S2, FEZF2, PITX2, SYNPO2, WDR48, MBNL1, ZNF552, RILPL1, SNX2, NAA30, AQP9, DDX3X, SHROOM4, PI4K2A, THRA, SAMSN1, HEG1, FGF18, TECRL, CRHR2, ZCCHC2, RNFT1, SLC22A15, ANKRD36B, MEX3A, ZNF148, CTNNA1, XKR4, PLEKHA8, CREBL2, NXPH2, EPN3, TTC17, CPPED1, ANKS1B, USP37, USP48, VEZF1, DCAF7, RAB27B, MAK16, VMA22, TPK1, SLFN5, RIN2, RPL23A, ANO1, LEP, UBE4B, GALNT2, GSKIP, MARCHF10, SMCR8, ONECUT1, LRATD1, EDNRA, SRP68, RBPMS2, DUXA, TRIP11, SLC10A1, HAS3, WLS, UBE2D1, RSAD2, MAGI1, PPM1B, C18orf63, PLEKHG7, UBXN7, ATG14, LCA5, MICOS10, WDFY3, NEMP1, RAB11FIP5, CSN3, STOM, STAT4, CD34, ALG2, SNX30, BICRAL, NXPE3, RBM12, TAB3, PTPRH, KCND2, UGDH, ABCA4, AKAP13, EDEM3, PDP2, TBCEL, SYS1, COQ9, ANK2, BBX, SLC4A4, HAPLN1, VEGFA, EIF5B, LTK, MAP3K20, DVL3, OTULINL, CASK, HNF4G, SH3BGRL2, PDXDC1, WNK1, DLGAP1, OXR1, SPATA2L, ZFHX3, REEP4, TEAD1, JPH1, NCOA3, RPP30, CYP8B1, CABP4, CHMP5, NKAPD1, VPS50, SLC24A3, NRG3, ACSL1, ZNF777, PAPOLA, HARBI1, UHMK1, ZNF814, IKZF1, ASB7, CENPP, HACD4, PRKG1, TRIM41, PRICKLE2, CARM1, MICAL3, HDGFL3, LRAT, LOX, REV3L, CSNK1G3, NID1, EDA, CD40LG, DCDC2, RFX3, ABRAXAS2, CNKSR2, MYD88, MAP1A, ABCC1, RETREG1, CCL11, ALKAL2, ZNF574, RNF19A, SLC16A7, PAFAH1B2, NDFIP2, UPP2, IFIT2, DDHD2, CHUK, NEFL, FRMD6, DOCK4, FUNDC2, DUSP22, DZIP1, FHIP2A, CCDC117, AMD1, SAMD7, ARMC8, SLC8A1, APOBEC4, TRMT13, OSTM1, PLAC8, PECAM1, KIF1B, TRPC3, THRAP3, CAPN12, GK, HIVEP2, CUX2, MAGI3, KATNBL1, TNKS, SYT9, DENND5A, CYP2J2, GRB2, PI15, GNB1, QTMAN, ZFP30, N4BP2L1, HBS1L, RHOBTB3, ELOA, LSM11, STK3, TARDBP, NUP62, CACNG3, C2orf15, PGBDF, YTHDF1, RBM11, WDR82, AK9, CEP43, KCNQ5, HECW2, NFASC, ARMCX5, TLK1, OXGR1, GNG2, LRP2, KIAA1549, FANCD2, ATAD2B, LENG8, PKN2

Column: jcav08p2643s2.xlsx-List_1-Unnamed_3
Caption: Supplementary Table S5  Click here for additional data file
Genes (2239): MID2, CDC25C, SCRN1, NEU3, ADAMTS17, ERI1, AMER2, BNC1, GNL3L, NCOA7, REEP5, SPANXN5, ADGRL4, CHST3, TNRC18, ST3GAL6, PPL, XK, PHAX, UBE2J1, PLA2G12A, FLRT3, PPP1CB, KRT10, GPC2, CST9, COX7B2, MICOS10, IL20RB, NOS1, SHMT1, GPBP1, FGF5, SETD3, NUDT16, CD34, PWWP3B, DLX3, WWC1, GK, TMEM70, MSL3, PPIL6, KIAA0513, HLA-DOB, BRD8, PHLDB2, KCNH5, FYRD1, APOBEC1, TSPAN3, DCLRE1C, SPIRE1, CRHR2, IL17D, MACO1, SNX24, H2AC8, PKN2, PPT2, RBM18, RCAN3, TYK2, NKD1, PCSK7, RAB7A, VANGL1, TIMP3, LILRB2, ENY2, CCDC71, ADAM18, EGF, ZNF117, EPHA6, MRPL17, CYBB, FBXW8, SLCO2A1, PPM1L, MEIS1, SLTM, SLC17A1, LMCD1, UBL3, GNS, CHD4, TLR7, TSPAN19, SLC18A1, CYB561D1, SRP9, NEFL, CACNA1E, CLNK, KIF5C, SNX30, FAM171B, ARV1, PHACTR1, ANK2, CTXN3, FSIP1, FXYD6, ACLY, ARAP2, ITGB1, SPAG11B, GBP1, ABRAXAS2, ATF7IP, GLTP, VWA3A, MLLT6, SH3BP4, PLEKHA3, MANEAL, RNF139, HADHA, ZNF571, USP39, IREB2, BDNF, DEDD, PGM2, LGI2, DENND5A, MICAL2, CTNNA1, C10orf105, NRG3, TRPT1, FOXL2NB, UTS2, TMX3, KCTD20, FGF18, ZNF713, RAD52, ANKS1B, DNAI4, ATP2B4, CMTM6, CUX2, RUNX1T1, PFDN4, NSD3, KCTD6, IQCE, MAP4K4, TRIM25, RBMS3, ZNF611, CORO2A, ZNF470, ZNF281, SLC4A5, GIPC3, NCOR2, NEXN, AGTR2, XRN2, ZNF33B, KLHL18, YIPF5, MYOCD, DNAJC16, FAR1, UBQLN3, BACE2, SLC39A8, IQGAP1, PPIE, MAK16, PRIM2, RHEB, CECR2, ANK1, CLCN6, MRTO4, PDX1, NRXN3, CDRT4, CCDC68, PCGF5, ANKRD6, NAV2, PRSS12, ST6GALNAC5, NOL10, GABBR2, VAMP4, LOX, DZIP1, LONP2, COL25A1, EXOSC8, ENTPD1, ZNF70, CDK17, SYNJ2, MED12L, UBE4A, MAPK9, NID1, VNN1, AP4M1, JAG2, STIM1, LAT2, CCDC88C, PCDH11X, RABIF, HMGB2, TTC3, CMIP, SCN3A, ZYG11B, CFAP263, CGGBP1, SLC60A2, IL5RA, DPY19L3, DNAJC21, USP9Y, TNRC6A, ZNF701, IER5L, GJC1, EPHB1, JCAD, ZFP90, NDFIP1, ZCCHC17, GRAMD2B, LRRC18, LRRC28, RBM47, CXorf66, LRATD1, BCAT1, TEX15, TET3, TAF13, ADSS2, WDHD1, YOD1, EIF2S2, BRD3, PRICKLE2, GULP1, DUSP4, ZNF441, LCOR, NEFH, AMN1, ATAD2B, FAM162B, NR5A2, RBPMS2, TMCO1, SLC23A2, COMMD6, KLK15, SLC22A15, STXBP3, THUMPD2, NR2F2, ENG, PDE4D, BRCC3, WDFY3, C11orf87, SRPRA, KLRF1, COCH, TMEM42, SGK3, NR2E1, SLC2A11, GRB2, RAP2C, EARS2, ABTB3, RFLNB, PIGQ, CSGALNACT1, ERBIN, STON1, SOX30, HDLBP, SVOP, NRG1, NAA30, RNF183, ATP6V1H, SLCO5A1, HNRNPUL1, FTSJ1, RFFL, MARCHF10, WDR26, PARN, LENG8, ALPL, PSEN1, USP48, NAIP, CST3, HBS1L, TFAM, SNX6, ITGA6, ACAT2, ABI3BP, LMNB2, SFRP4, ISL1, EIF5A2, LPGAT1, SLC26A11, PAOX, ANO1, TTC17, HECW1, GDF6, ZSWIM6, CCSAP, PHF20L1, SLC6A15, CCDC91, ALDH6A1, CIT, MED18, TXNDC9, TTLL7, SCYL3, TMTC1, ATP6V1G2, MOCS3, NOMO2, FOXJ3, NDRG4, SNAP91, SMPD4, PEX5L, FBXO9, SRPK2, STAT4, BNIP3, PIGC, MRPL3, RAD51, MNAT1, HNRNPA3, PAGE2, DCLK3, PMPCB, REEP4, TOP2A, UBASH3A, FERRY3, EIF1AX, SLC12A5, MYO9A, TMEM204, ZNF543, CCL11, DIRAS2, BPTF, RPRD2, GNB1, SAP30L, IGF2, OSTM1, TMF1, TRAT1, CHDH, PRSS33, CDIN1, ZNF304, TBL2, DNMBP, ZKSCAN5, PRR3, RFX3, AMOT, NXPE3, COX7B, VAT1L, PDGFA, BCR, ANKH, SOX6, SFT2D3, LDLRAD2, NFATC2, ELAVL2, ACTN1, COL3A1, MAN2A2, EML4, GNE, UBLCP1, ARAP3, HSPA12A, NUS1, ASPNAT, AGR2, XIRP1, IP6K2, OTULINL, CTH, ZNF45, JOSD1, MTPN, ACP6, ABHD2, PJA1, SNX13, SLC12A7, ZNF10, CEP43, MAX, RANBP10, KCNN3, FANCA, TRIM41, CARM1, FASTKD2, VIP, TPK1, TUBE1, ZNF266, DDTL, ERLIN2, PLCB4, SLC6A3, EFNA5, UBTD2, RNF19A, GPD2, COLEC12, MCM8, CNGA3, KLF9, CEACAM6, FRMD6, MUC21, ARMCX5, DSC2, DUXA, SH3GLB1, MTRF1L, TAOK3, DCAF17, LEFTY2, LIPH, POLR2D, RAB29, COTL1, CYTH3, RETREG1, COQ2, PLEKHH1, SIRT1, ITGA9, PLAC8, RNFT1, PBRM1, MRAS, ST3GAL5, MAF, FBXO4, KCNJ3, NANOS1, NANOG, APLF, AXIN2, MED1, SLC4A4, SRBD1, ACBD3, NDUFAF3, DCAF4, TRIM5, TMEM33, CD300LF, SH2D4B, ASB5, ZNF583, SLC26A7, DUOXA1, TXNRD1, TMED10, FBXO21, HMBOX1, BAK1, TP53INP1, P4HB, ZNF469, UBE2L3, BMERB1, GSKIP, C2orf66, HTR3D, CADM2, STXBP5, CTCF, TTC14, RASGRF2, BBS1, TMEM216, ABCA9, TENT4A, GABRG3, IL1RAP, ACER2, MSL2, IGFBP3, RPS27, FOXA3, LDLRAD3, ERMAP, YTHDF1, UPP2, TMEM17, HTRA4, RIN2, CNTN5, PHEX, SMAD2, RAB3GAP2, SLMAP, FMR1NB, KCNH1, PGBDF, RAB11FIP5, GPC6, ARMC10, HACD4, NUP214, ARGFX, FGF2, POTEG, POTEC, DDX27, CD5, SSTR2, NUP62, FAM53C, MPP3, ERICH5, DKK2, CDKL4, MMS19, JAZF1, ACSL4, PACS2, THSD4, RDX, KLF12, WLS, TUB, PLP1, MDFIC, N4BP3, RILPL1, STEAP4, APOD, WFDC12, CEACAM1, LEPR, UHMK1, HOMEZ, AQP4, EBPL, KCTD7, SLC2A4RG, CNKSR2, TPD52L3, SYNPO2, AP1AR, ZFHX3, MANEA, CENPP, UBXN7, ZNF641, NFASC, ASB8, SOCS2, ARNT, LTB4R, PDZD4, MYD88, BMPR1A, KIF1B, METTL9, ENTPD7, FBXO8, DAPK2, TMED3, FAIM, PPP1R13L, TTC13, OPHN1, COQ4, TNKS, PFKFB4, CAPN12, MRRF, NEK7, ZNF189, NXPH2, UBE2V2, ADGRA2, ATP6V1G3, TECRL, TPCN2, BCL11A, GATD3, LYLDT1, TBC1D8B, CFAP97, TNPO3, CPM, FGD5, KCNQ5, ERMN, SEMA6D, RGS9BP, VWDE, ALKAL2, NRXN1, LHX6, HIPK1, KCNJ2, LYST, SORL1, C2orf68, NLGN1, B4GALT7, CRIPT, BUB3, TLX2, ZNF514, CCDC69, ZNF280D, PPAT, FAT4, CD79B, SLCO4C1, ASB4, LIMD1, SMURF2, NEK6, SPATA3, ALG2, PSAP, TFF2, PIP5K1C, FAM174B, JPH1, SHC4, OR51E2, VMA21, PDE3B, LYPLA1, COL1A1, KLHL15, ST7L, RANBP9, TM4SF18, DLGAP1, GEMIN4, POLR1E, SLC33A1, EVL, NET1, PHETA2, GOLPH3L, CD40LG, C4orf33, LCA5, ARHGEF6, CP, RPE, AQP1, GLIPR1L2, MXI1, PTCD3, CLDN22, USP6NL, ZHX2, ZNF561, PHOX2B, FBXO48, SEC23IP, SPSB1, CPNE4, LIN52, ZHX3, WDR55, MYBL1, SOD2, OSBPL2, SLC16A7, PLCG1, GOPC, CCDC6, DCAF5, PLEKHG7, CDKN2AIP, ANKRD13C, TIA1, ZNF398, GBP5, SMCR8, CGNL1, NTNG1, MRPS27, INPP5K, TLK1, CSRNP2, SGIP1, YKT6, PTCHD1, SUPT3H, KPNA6, KLF7, LSM11, PPP3CB, ZBTB5, METTL13, SNW1, ARX, FBN1, ARHGAP12, EGFL8, ATP2B2, TWF1, ZNF544, CRTAP, SCMH1, MGAT1, EIF2AK4, WDR97, RAPGEF6, UAP1L1, EFNB3, CMTM3, L3MBTL4, ENDOD1, GPR85, KAT2B, ZRANB2, MTHFD2, CKS1B, MTA1, IDO2, RAB27B, HEXIM1, SLFN13, PAPOLA, TNFRSF10D, GRHL1, BTN2A2, SRPRB, SMAD5, BTBD3, INA, PRKG2, TM7SF2, DIAPH2, DMTF1, RAP1A, PDIK1L, ARL10, AKAP13, RRS1, ARHGEF18, SCG2, ADGRL3, NFX1, ITGA1, ZNF563, IFFO2, MICAL3, GTF2H5, NALF2, TRIM8, AIDA, MORC3, SRD5A3, RNF152, PBX3, CD164, ONECUT1, ARHGEF4, RALBP1, TMX1, TBX19, SLC35F1, SP1, GOLT1B, KIAA0319L, CEBPG, RRM2B, TBL1X, IVNS1ABP, CRX, ITM2B, ZNF696, AOPEP, APBB2, SYT9, IL1B, PIP4K2A, KITLG, SCML2, CDC14A, PCCB, EIF4EBP1, IL11RA, IL22, PRR32, NBEAL1, ZNF568, LYRM4, LPP, OPRM1, GABRG2, IL18BP, COMMD9, ELOA, CUL4A, NEDD4, DISC1, TNC, HIBADH, THUMPD3, ATP8B4, FA2H, SOS1, CPEB1, MTDH, EIF5B, KIF3C, FRZB, ELL3, SLC14A1, MTR, RTL3, PTBP2, CDH1, ZNF676, PCDH17, SMAD4, HTT, CSNK1G3, RETNLB, SLC13A3, FBXO33, UMODL1, GINS2, TP53, LRRC46, ENOX1, SUMO2, PHYHIPL, IER3IP1, TOGARAM1, ZNF629, WNK1, TFRC, ACSM3, RALGPS2, ATP4B, PI15, GALNT2, TRMT13, PYGO2, TAF1D, GDA, ABHD10, GUCY1A2, ZFAND5, TMPPE, ZBP1, UBE2D1, TMEM212, SLAMF1, FCGR2A, DAG1, RRM2, B3GNT6, RIF1, CCDC13, WNK3, CDYL, ZNF763, SCN5A, QTMAN, FAM50B, AGTPBP1, NCOA2, FBXW4, INPP5E, SUZ12, SNX2, PTPMT1, LDAH, COL9A2, DIXDC1, ZNF226, TNFSF14, CDC14B, ADARB1, ADAT1, C17orf78, ZNF814, REM2, PXDNL, FUCA2, ABCC1, C5orf24, CHAC2, FKBP5, KCTD1, PI4K2A, AKAP7, HADHB, AMBRA1, CNTN1, CALM3, PDE3A, LHX9, TREML2, MYO5B, PLXNA2, TET2, WIPF1, QKI, MAT2A, MAGI1, ZNF148, SUSD3, MKX, RPAIN, GSTM3, MAP3K20, RASGRF1, PTTG1IP, FAF2, CPPED1, ZNF462, SIRT3, NPAS3, SCN8A, PDYN, C1QTNF7, KDM4A, UCHL5, DOCK4, ZNF35, SPDYE1, SCML4, NCOR1, HSPA9, FAM169A, PKIB, SV2A, SLC45A2, FOXP1, CCDC112, CILK1, PCDH7, KHNYN, DDX51, FSTL1, ANKRD46, ADAM11, CEP78, ANKS4B, KCNJ9, LPAR1, ARHGAP5, NIPSNAP2, OBSL1, HEG1, ATP1B1, GDAP1L1, CNOT8, CYP19A1, SYN3, PLA2G5, CCDC186, SH3TC2, RNF11, MAML3, SSBP2, CXorf58, NFXL1, ABCA4, ALCAM, HEPACAM2, HLA-E, ZNF670, RALYL, PABIR2, ABHD18, NF1, SEC61A2, SLC18A2, LRRC2, TTC39A, SPACA1, RND3, PNRC2, BCL11B, TMEM154, OVGP1, CLVS2, SLC39A4, ANGPTL3, PNO1, ZEB2, RERE, ANKRD36, COQ9, FLT1, CCDC80, ANKRD34C, GNRHR, SNTB1, POLE, KLRD1, RPL31, EPB41, COL4A1, OLFM3, XRCC4, AKAP8L, NRSN1, LRRTM3, ZFP62, BAAT, VPS45, INSL5, CAVIN2, NMNAT3, CDCA2, SLC2A4, E2F3, RHOBTB3, MAN2B2, FGF14, PLPPR4, IGF2BP2, RPL23A, FAM181B, RHOBTB1, SLC67A2, CSTF3, STN1, SNAPC3, IGFBP4, SPATA2L, UBE2H, IL10, MAPK1IP1L, CDR2L, ACSS3, DRC8, THRA, HECW2, NSMAF, RALY, MAP1B, ZNF468, SFXN1, ABCB11, ZNF83, THAP4, F13B, MED19, SETDB2, GALC, ZMYND15, PTGER2, KLB, ADIPOR2, TGM2, B3GALT5, BAZ1B, TNRC6C, CBFA2T2, TPD52, MTMR4, ZNF618, MRPL50, CHUK, CCDC158, HS2ST1, BAG1, KCNH7, HDAC1, IHO1, TRIM33, HAS3, GARRE1, PPP2CA, MAP4K3, KPNB1, SMNDC1, SLC35F2, FHIP2A, TBC1D19, ZNF624, DACH1, CDC42EP2, ADAMTS18, IL12RB2, ZNRF2, EPO, TBC1D13, ZNF773, VMA22, DYNLL2, LCA5L, GANAB, PLPBP, DPP8, KIAA1217, PRRX2, RALGAPB, SHROOM3, CEP97, CTNNBIP1, ASXL2, DSCAM, NWD1, CACNA1D, CPEB2, SART1, GMCL1, ZNF552, SYAP1, PHTF1, NAA40, HUWE1, CTSB, ELF5, IPCEF1, TNPO1, RAB19, PPM1B, GPR161, PITX2, THBS2, DDX50, PCGF2, ZCCHC2, KIF1C, IRX4, COMMD1, ATG14, DOK4, OXR1, NEK9, RNF128, RNF185, KCNS1, NOMO1, GRIA4, LMO7, N4BP2L2, EIF4G3, PPP2R5A, SCGB2A2, USP45, HYAL4, ZNF394, PPM1K, MTX2, KLK7, PIP4K2B, F5, SLC4A11, AMD1, CEP55, CRACD, ADAMTSL3, BCL9, ARPC5, RAB3GAP1, GJA3, WDR64, DPH5, ZNF766, RIC3, PIMREG, CREB3L1, MSMP, GLT8D2, CDNF, DCDC2, CALCRL, TRAK2, LRFN5, TEAD1, THRAP3, UGDH, ATF3, ZFAND2B, CCDC142, EVI5L, CCNI2, PGRMC2, HARS2, SH3BGR, CNTN3, SHROOM4, USP37, GABRB3, AZI2, LMO2, ATP6V1A, SELENOK, CEP350, MYEOV, HK2, MRPS10, PAFAH1B2, ITGA4, N4BP2L1, WDR35, FARP2, RYBP, C2CD4A, STRBP, RSPH3, C5orf52, CNTNAP2, RASSF8, MMP19, PDE12, PALS1, GPX7, XIAP, ZNF354A, TMEM151B, BMP2K, BTBD10, OXSR1, RASSF9, PMM2, SH3RF1, ELAPOR2, SRP68, ELOVL1, RASA1, ALG14, LYSMD4, IP6K3, EDEM3, POC1B, MBOAT2, PLLP, DAND5, VWA3B, ZNF721, EDA, USP15, IRAG2, HES7, GPR6, RGS9, REV3L, FEZF2, ABCA12, SH3BGRL2, APOL6, LIN9, HMGCR, CNOT7, MALT1, ATXN7, CFAP44, HACD3, OSTF1, PDZK1, ELMOD2, SLC17A6, FZD10, OTX2, KATNBL1, LRCH1, FECH, KCNJ13, TOP1, PTPN13, FAM167A, PFKFB3, FGD4, ATP5MC3, UBXN4, TAPT1, EMILIN3, ASH2L, PDCD6IP, YAP1, UFM1, RBM22, HLF, SLC25A43, GOLGA7, TMX4, PTPN21, TLR6, PABPC1L2B, CYP2J2, PEX2, SPDYE2, EMG1, STOM, MTPAP, TOMM70, SLC24A3, DNAL1, ADCYAP1, PKNOX2, GABRB1, GCNT1, ZNF587B, PLPPR1, KDM1B, UBE4B, PNPLA4, SERPINB3, PTPN11, LMO4, EYS, POU1F1, PPP3R2, POLR2E, DYRK2, ACTN4, COL27A1, MATR3, ADPRH, NEDD9, SUMO4, RASSF5, PHF19, ZFP30, GARIN1A, FAHD1, ABI3, ABCE1, DDX46, PTPRF, ARHGAP42, KRT75, ARL5B, HHAT, PARP14, VDR, DNM3, RASD2, DTNA, PCBD1, CD1C, ATL2, ZNF415, ABCB10, ZMYM4, FPR3, NR3C1, TAB3, HDGFL3, SLC5A6, HNRNPA1, SWAP70, BCAP29, RELA, NUDT12, MAP1A, JCHAIN, ENPP5, JADE2, NEXMIF, SCN1A, ARPP21, IKZF3, KIF2A, ENPP4, ATP5PB, TMEM25, SMARCA4, L3MBTL3, EIF1, WDR82, DYRK3, NSUN2, GLRB, MTMR7, SYT1, COPS2, PCDH11Y, MPPED2, PRDM10, HNRNPA2B1, DNASE1L1, TTYH2, GM2A, ZFAND3, WDR48, SPDYE3, PRIMA1, NT5C2, MRFAP1, SIK1, MCF2, ZNF33A, CCDC198, SLC25A36, ALOXE3, H3-3B, LAPTM4B, NEMP2, MTF1, GYS1, ASAP1, STOML3, RBPMS, RAD51C, EHD1, CBX1, PABIR3, ZCCHC3, WNT5A, SAMD12, TBC1D8, RSAD2, WFS1, NT5DC4, SGPP1, RSAD1, ZKSCAN8, ADARB2, PTPRH, SAMSN1, SPEF2, ATOSA, TPM4, UBAP2L, MTHFD1L, TRDMT1, HNRNPAB, CLK4, THEMIS, ENTPD4, SLF1, SDHC, EDNRB, PLEKHA8, ESCO1, TATDN2, GRIK2, BBX, UGT2B4, GORASP1, ATP2B3, PDLIM5, MMP27, GNAZ, CNPY2, PLEKHA5, TBL1Y, MEX3A, STXBP5L, TFAP2A, RMND5A, LZTFL1, RIPK2, SLC22A3, MAST2, ADAMTS3, NUP42, SLC15A2, ZNF829, NFIA, STYK1, NDFIP2, THAP6, SYNC, OTUD5, TMEM174, RECQL, FGF4, KCNB2, HLA-DOA, HDAC5, MCPH1, ACADL, IPPK, ZBTB4, DNAJB12, SSPN, ALG6, CD47, ZNF234, LCORL, NCOA3, C8G, IGSF11, ITSN2, YWHAE, ST6GAL1, KIF12, TXLNB, TBCEL, IFRD2, ZNF808, PHF21A, CFAP61, MFSD6, HEY2, PEX14, SEC23A, RTTN, SLC10A1, LYZL4, CXCL14, TESK2, CNTNAP3B, VPS26C, RGS17, RAP2A, LRRTM2, TYRP1, YAF2, KCNJ5, FNTB, MTHFS, CTTNBP2NL, NOMO3, TSPAN2, UBE2D3, ANXA11, ERO1B, HRH1, RNF4, FANCF, DUS4L, TRIM68, CTLA4, CBX3, CBLL1, AATF, BTG2, ANGEL2, SLC11A2, CATSPERT, DOCK5, DIP2A, NCAM1, DUSP10, ZNF512, CALU, PCYOX1L, HYCC1, PRNP, GALNT7, FAM135B, STAP1, ADAM22, GRPR, PBOV1, BICRAL, CASP7, DPYSL3, SP140L, CHEK1, ARL6IP6, TP53RK, CDK15, SNX1, CPNE8, ZNF626, LPXN, KCNMB4, EPCIP, BOC, ING3, VAV3, PCMT1, RABEPK, TTC7B, CCDC97, GCOM1, LELP1, HPGD, C18orf63, STX16, ATG3, FCRL2, CRTAM, CCNL1, RBMS1, C17orf67, RABGAP1L, EDNRA, RAVER1, ABI1, LILRB4, ZMIZ1, PMPCA, VCP, TBC1D5, PPARGC1A, LRIT2, SAMD7, TGOLN2, NUP58, DVL3, DEUP1, PDK1, RBM17, MBL2, TESMIN, AKT3, STX11, REEP1, GPR135, MYH11, BKGD, CACNA2D3, DDX3Y, CERT1, ZNF777, SERPINB4, STK16, TBC1D25, RAB23, CERCAM, RPE65, GNG11, CLCA2, NAB1, SORD, PSMB9, ZNF682, SLC7A2, USO1, VPS50, TRPC4AP, DNAJB4, CALML4, ZNF594, ZBTB46, SCARB2, ZNF654, GNPTG, EMCN, CSMD1, CASK, ZIM3, CD244, EOLA1, PIN4, NIPAL1, GABRB2, FANCD2, PIGW, ARHGEF33, GABARAP, LTK, FRMD7, WDR17, RAB31, ZNF709, TRPC3, CPT1A, EPN3, SDK2, CABP4, DGKI, C6orf62, SCNM1, CPEB4, NONO, HEPHL1, ABI2, QSER1, MRPL30, PTPN3, GALNT6, TRAM2, HERC1, TES, SLC30A4, FAM9C, LMAN2L, TBC1D15, DNAH9, CFAP418, RAB5B, BRCA1, UBR1, RNF180, RFT1, GSG1L, SYT4, FNIP1, PDP2, MGAT4A, CSN3, RRBP1, SHARPIN, TMEM74, MTOR, TSC1, CXXC1, P2RY1, SLC12A1, SLC22A4, DZIP3, TATDN3, PHLDA1, AKTIP, ALKBH5, BMP8A, LRP12, FCRL5, PROX1, MDGA2, KHDRBS2, PIAS3, MBD3, RBP2, PTPRN2, FAM120AOS, ADNP, PHF6, ISL2, PRR23B, HNF4A, CDR2, ZNF716, ZNF507, CYP51A1, TIGAR, POLR2J2, ARHGAP20, MTMR10, EFNA3, PCSK1, IFIT2, FBXO11, ZNF607, SLC29A1, TMEM128, GPBP1L1, RPS6KL1, ASB7, ARRDC4, FZD2, AFAP1L1, PSMB7, TINAGL1, CD2AP, CACNB4, RGS21, IGF1, SAMTOR, ELAVL1, ARFGEF2, ZNF471, ACO1, STC2, LEP, FUNDC2, TMCO4, QRICH1, ADGRG2, GPD1L, INHBB, SMARCD2, RPL28, XKR4, MAPRE2, BPY2, ARHGEF7, CNPY1, RASSF2, TBX5, ZDHHC5, SYNPO2L, ZDHHC9, MPZL2, CAMTA1, NKAPD1, B3GNT5, DKK3, NEMP1, MCOLN3, ABCD2, ANO5, SLC8A1, POU2F2, GJA5, MTM1, TCF19, POLR3A, MAGEB16, ZIK1, ZNF20, AQP9, CERK, GLS2, ACSL1, ZNF559, EXT1, CAV2, PPP1CC, FRMPD4, TRIM39, DCP2, ARMC8, COL1A2, ATP8A2, PABPC1L2A, MMP13, TPP2, POM121C, GLIPR2, RPN1, PDE7B, LHX5, RIC1, PAX9, HOXA1, CCDC117, GNG2, PHKG2, LRTOMT, TRMT2B, VEZF1, GNAS, TENT5A, MRPL9, FN3KRP, NMT2, TMEM127, TRAK1, KLHL6, COL12A1, RBM12, PPM1A, SULT2A1, PTPN9, SPRY3, PJA2, OXGR1, DGKE, PPIL2, APOBEC4, CACNA1I, XPO5, CALCOCO1, TMPRSS4, SLC6A14, DHX9, WSB1, HHLA2, DACT1, NFE2L3, UBXN1, MTTP, VPS26A, GOLM2, CCDC121, CYSLTR1, MLH3, WBP2NL, ADD2, MTSS1, MARVELD2, NOX4, RECK, CACNA2D4, TCTN1, YWHAB, ADAM23, MED28, ENPP2, DUSP3, SLC37A1, BAZ2A, VSIG4, SUPT7L, NIPAL3, CHD1, CASR, FMN2, ITGBL1, STX17, LCLAT1, GNAQ, CCKBR, OSBPL3, DMRT3, ZNF529, OSBPL6, THEM4, PIM2, SLC25A11, PALM2AKAP2, AP1S2, ARMH4, EPOR, PAGE5, UNC13B, C15orf62, CLBA1, RAB39B, DUSP22, DMGDH, CD200R1, PRKG1, HARBI1, GINS1, CACNG3, CELSR1, ZIC5, TCERG1, PABPC1L, ZNF320, KY, CDH8, LSM3, FGF20, SIK2, ZFHX4, TEP1, TARDBP, RUNDC3B, GCLM, DDHD2, HECTD2, ZZEF1, PCGF3, IKBIP, ADAM12, TTLL2, LHFPL2, TMEM132A, SPCS3, SNRNP200, GZF1, HOOK1, IKZF1, RBM11, WDR72, ZNF28, B3GALT1, CCDC148, KCNT2, PSME3, LARP1, ZNF195, ATM, GUF1, MAD2L1, GALM, PDIA3, APPL1, ACTN2, TMT1B, AQP2, VEGFA, PELO, OSGEPL1, DSN1, NFYB, L3MBTL2, MAP3K5, FIP1L1, RCCD1, STAM2, MRPL57, DHX40, PRDM7, NEGR1, SERTAD3, SGCB, TTF2, STK3, CLCN4, CCNG1, CDH22, SSRP1, ALAD, MLLT3, PRDM6, STAMBPL1, KIF24, ROBO1, FOXP2, NUDT13, KIAA1549, STK39, HIBCH, LRP2, DUSP2, TPI1, IRF2BP2, CMPK1, RABL3, SLC44A1, ITGB5, PEX10, BHLHE41, POGZ, ABCA6, LRRC57, SEMA4G, MINDY2, EMX1, GRIK3, C19orf44, MDC1, ZNF510, RSU1, HDIP1, ZNF525, ITGB3, PLEKHF1, MTUS1, TAF5L, TMEM18, HIVEP2, CREBL2, PABPC5, PAGE2B, FIRRM, ANKRD36B, SMC2, ZFP1, TIAL1, TOX3, CLDN12, ANKZF1, PER2, UBR7, SULT4A1, HAPLN1, SULT1A1, NRSN2, CDKN3, BCO2, CXCR6, ZNF813, PREP, GTF2A2, TMEM43, ZNF497, CDO1, KATNAL2, RAB8B, FAM91A1, GAB3, CASP5, PDPN, SPIN3, DSG1, ZNF12, LETM2, TCP11L2, MGAT5B, RDH10, PIWIL3, VPS39, HNF4G, CTTNBP2, GLP1R, PUS10, TP63, TADA1, AGAP1, GRM8, C2orf15, TRIP11, UBE2R2, MMP16, ZNF574, SCGB2A1, INSC, CPXCR1, SEMA3D, PELI1, TMEM67, VAPB, POU2F1, PPP1R12B, TGFBI, HAT1, KATNAL1, DOCK7, ZNF182, H2BW1, CYP8B1, RGL2, MAGI3, IRAK3, FNDC1, FNDC8, SLITRK2, STRN3, BIRC2, MFSD2A, RBBP5, SIM1, TLCD5, SLC1A1, ATXN1, CAPN2, MARCHF6, ARMCX3, ZNF655, FADS1, CEP57, SYT15, HBP1, MEX3B, ZNF461, SATB1, CBLB, ERAP2, SLC7A6OS, PRKCQ, ZNF584, PDXDC1, ZNF384, GPR3, INSIG1, PSMF1, GIGYF2, NRBF2, CLDN19, PTGER3, ERF, CETN3, MBNL1, ZNF621, ZDHHC15, SLC34A2, UCP3, SCAMP1, MYPN, ZNF280B, AFAP1, PLAAT5, RBL1, PPP1R3D, VLDLR, IQCH, DCAF16, SLFN5, MAP3K6, GLIS3, BRWD1, RYR2, YPEL2, AGAP2, RSRP1, RPP30, SIRPB2, EMP1, ZYG11A, ENTPD5, TNFAIP8, ZBTB9, CREB1, RAD9B, DDX3X, IL6R, CHMP5, GFI1, F2RL1, UPF3A, RPAP2, STARD8, NR2F6, KCND2, SIK3, ZNF134, PKD1L1, CSNK1G2, PXDN, CXCR2, RHOH, THAP5, ZFP28, PABIR1, EFCC1, PROK2, ZNF248, ANXA4, MS4A14, TMEM183A, CLEC4D, SOCS7, SLA2, FMO2, C3orf38, TOX, ATXN7L3B, LRAT, FRMD4A, ARL3, GNAI2, RAB30, XAF1, COX15, GADD45A, POFUT3, DCAF7, PAX7, LRRTM4, TAOK1, FAM199X, QRSL1, SUGT1, MRM2, MCC, HRK
